Paper: PMC9538710
Source: Rummagene, which extracts columns of genes from supplementary tables. Genes are given as human symbols even where the study used another organism, and not in the table's order.

Column: CTM2-12-e1049-s003.txt--Unnamed_7
Caption: Supporting Information  Click here for additional data file
Genes (431): NSD3, CKB, TRIM58, ANKRD12, CD2, LRG1, TUBA4A, IER3, MACF1, CD24, TALDO1, CD3D, CST7, PPP3CC, RPSA, BTG1, CYFIP2, HLA-DRA, NR4A1, EVI2B, MT2A, FPR1, H2AC6, NCF1, ARID5B, TLE5, CD27, KLRG1, UNC119, RGS2, CAPG, CDKN1C, LST1, PTPRCAP, H4C3, SRGN, FGFBP2, IL6ST, STK17A, CD14, LCN2, SYNE1, ZAP70, TSC22D1, SGK1, IL2RG, DUSP2, NT5C3A, SIGLEC10, KLRB1, KLRF1, SPARC, LTF, CMTM5, RUNX3, CDA, LAIR2, RPS6, HMGB2, LYN, OXNAD1, PF4, MYL9, PECAM1, RGL4, EEF1B2, HLA-DMA, MT1X, AP1S2, H3C10, VIM, CFP, NKTR, AIF1, TYMP, CYBB, THBS1, CKAP4, FCER1G, BLVRB, IGSF6, TC2N, HLA-DQB1, HSPA8, ISG20, PIK3IP1, NCOR2, RPL5, PDE4B, CXCL8, PRF1, GRAP2, H1-10, AAK1, IFITM3, ANXA3, PLAAT4, FOXP1, RPLP0, SF1, LRP1, ZFP36L1, RPS4X, RHOC, GNLY, SERINC5, PAG1, GPX1, IL2RB, IFI30, CSF1R, ABHD17A, S1PR5, CFD, GZMH, IL1B, SOD2, GZMM, SPTAN1, PLAC8, TXN, CUX1, RETN, LITAF, OGT, FCGR1A, SERPINA1, ADGRG1, TPM4, CTSL, PLAUR, PRSS23, CCL5, ESAM, NCOA4, AHNAK, ITSN2, PARVB, TIMP1, SPOCK2, TGOLN2, THEMIS, ADM, LILRB1, COTL1, VCL, IRF2BP2, CD3G, RGS10, FTL, CD52, IL7R, SAT1, PTCRA, BEX3, FCRL6, EREG, PPP1R15A, GNPTAB, SLC11A1, FCGRT, ACAP1, ZFP36, CALR, NAMPT, CLEC12A, PF4V1, NHERF1, KLRD1, CLEC1B, MMD, ARHGAP15, S100A9, LGALS2, CYTH1, TNFSF10, GZMA, PLBD1, PPP2R5C, TMEM176B, RAB11FIP1, CALHM6, LIME1, CD63, CST3, HOPX, LRRC25, PIM3, NCF2, PADI4, EZR, HLA-DMB, GZMB, EEF2, TMEM40, EPB41, SELL, SLC38A1, CCL3, HLA-DPB1, LILRB2, MMP25, NINJ1, SPI1, ALPL, PBXIP1, TKT, FCGR3A, PARP8, MT1F, LEF1, RPS5, H1-4, SKAP1, IFI6, OST4, CD82, CTSS, S100A8, CSTB, RGS18, RPL10A, HLA-DQA2, LIMS1, CSTA, PSAP, TUBB1, NCR3, FGL2, S100P, LBH, CLIC3, DGKA, ZDHHC19, ITGB1, ATM, LILRA5, SLC2A3, MMP8, ITM2A, PTGDR, TREML1, ITGA2B, TNF, SAMD3, SYNE2, PGLYRP1, ACRBP, NKG7, GSN, TTN, DUSP6, MS4A6A, ACTN1, CD74, BCL11B, TSPO, CSF3R, WARS1, CCL3L1, ZNF683, IL17RA, BID, RCAN3, LAP3, ARL4C, MNDA, MEF2C, HP, MT-ND6, MT-ND4L, S100A12, SLC2A6, CD7, GDI2, HES4, LGALS3, MS4A7, CDC14A, FTH1, HLA-DRB5, CLEC2D, G0S2, JAML, RFLNB, RPL3, CPVL, PTGS1, EML4, NLRP3, CD83, ETS1, CTSA, SPON2, APOBEC3A, BASP1, PGD, CCDC88A, F13A1, FOSB, CALM1, CXCL2, MMP9, PYHIN1, TNFSF13B, ITGA4, CCL4, LTB, PGRMC1, EVL, CD160, SNX2, CCNH, MATK, CD3E, CLU, INPP4B, TCF7, RBP7, HLA-DRB1, PRKCH, HLA-DQA1, GRN, PPT1, ITGB7, APMAP, MPIG6B, TMEM176A, FCN1, PKM, KIF2A, ADGRG3, SARAF, CD8B, IFNGR2, SIT1, ICAM1, MT-ND2, TTC38, MYL6, RNF19B, CD69, IFITM2, MARCKS, PDLIM1, PAXX, PTGS2, HCK, BPI, MYOM2, CYP1B1, IFITM1, CTSD, CAVIN2, NFKBIA, MAP3K7CL, IL1R2, APLP2, HLA-DPA1, RPL4, S100A6, DDX5, TGFBR3, IER2, DUSP1, CAMK4, YWHAQ, MTSS1, CDC25B, LCK, PRKAR2B, GNG11, TNFAIP2, FOS, CD36, IGFBP7, NPC2, CTSW, VCAN, CD177, MCEMP1, SLC25A37, RNASET2, DDX6, KLF4, CD8A, GCA, AKAP19, TAGLN2, DDX17, CYSTM1, ALOX5AP, PPBP, RUFY1, ALDH2, TLN1, IKZF3, TNFRSF1B, CMC1, PEBP1, CD6, CD300H, ITK, APOBEC3G, IRF7, IL32, NFKBIZ, NRGN, PILRA, CCL4L2, LY86, C12orf75, PDE3B, MPP1, GP9, TNFAIP3, LYZ, CD247, TCF7L2, MAX, MEGF9, RORA, RHOH, IRF1, BCL2A1, FOLR3, NAP1L1, HMOX1, AQP3, ANXA6, LRRK2

Column: CTM2-12-e1049-s005.txt--search_term; CTM2-12-e1049-s005.txt--gene
Caption: Supporting Information  Click here for additional data file
Genes (11): NDUFV2, NDUFB9, NDUFA9, IKZF1, JAK2, TYK2, CASQ2, STAT6, NDUFS2, NDUFB5, CBL
